Paper: PMC12569062 (part 2 of 2)
Source: Rummagene, which extracts columns of genes from supplementary tables. Genes are given as human symbols even where the study used another organism, and not in the table's order.

Column: 41467_2025_64778_MOESM4_ESM.xlsx-Ionocytes-gene
Genes (2223): SVOP C18orf32 FSD1 TUBGCP4 SLC38A4 MYO18A ZSCAN20 ADAMTSL3 CCL26 MXRA7 SPOPL PLA2G12A CREBBP TRIM29 FAM167B OR56A1 SYNJ2BP ZFYVE26 NCOA7 SGCE OSBPL1A ADCK1 LY6E NDUFC2-KCTD14 CSTA ACER2 NDUFB9 SFTPB FXYD6 KANSL2 OR7D4 C11orf98 REPIN1 MAP3K9 ANO7 ISG20 LDHB FBXO32 BNC2 FAM3A PAIP1 OR2L2 MMP15 UQCRH DPM2 TMEM108 DENND2C VAMP2 B3GNT2 PKP1 ACTR3C MCRIP1 NDUFS5 GNAT1 PHKA2 HLF MMP25 USP12 ARHGEF17 MRPL15 GTF3C5 PAK1 PLEKHH2 DAPK3 ALDH1L2 SCIN BEST3 ZFAND6 GNG13 CNNM3 PCDHB5 CAPNS2 HES1 CLSPN TBX6 FGF11 GM2A CHRM3 ZNF350 SEMA3C EPHX1 GABRP IRF2BP2 PRMT1 GALNT13 MND1 MGST3 TCP11L1 ZNF385D ADIPOR2 DEPTOR ATOH8 MAL TLE1 DDB2 SHANK3 ARSI PNLIPRP1 BRCA1 GABRB2 LIN7B CHCHD3 DPY19L2 CRYM GRM4 CEACAM19 ATP5MGL STK24 FMO2 KEAP1 SKI RNF152 EPGN C1QB KCNH2 SCARA3 GNB1L PLEKHB2 PPP1R1C SDCBP2 TKFC ALG10 KIAA1958 CCSER1 FOLR1 ERO1B ZNF277 ZNF320 ZNF367 SLC35F3 TMSB4X HIRA WLS PGK1 IP6K2 AIMP2 THSD4 SLC25A11 NUS1 LINGO2 HSD17B12 HMSD STAB2 DUSP15 RPS19 ZC3H12A SEC61A2 CA11 HMGN4 RUNX3 SBNO2 FBN2 GPAT2 KRT18 LGALS4 TOP6BL SGK1 PALM PPEF2 IDH3G MTCL1 THSD7A NFYC LHFPL1 SLC16A10 MAPKAPK5 PI4KB MSR1 LRP3 TUFT1 LOXL4 IGSF10 COXFA4 PLA2G4A ARL6IP5 XKR5 BCL6 PEMT CDCA8 SUV39H2 SMAD7 FAM13C XRCC5 TRIM73 CHPF CHAC2 SLC22A9 PPP3CC ASIC2 HADHA KEL CCDC28B MYO1A TK2 SLC15A1 RUNX1T1 NPIPB5 F3 IGSF8 DNAAF2 IGSF11 THTPA MTMR3 AJUBA PATE4 PDE1C GDF7 FGF18 CAV2 KCNC1 C19orf33 NRSN2 MME IQGAP2 DSC3 MAPK13 PADI3 FBXO9 TCF3 ALOX15 GPR132 OSBP ACSS2 CD200 FIGNL1 MTRR RNF125 ZNF689 NUPR2 MARCHF5 RBM34 AQP3 FAM222A MYEOV SYNPO2 RPS6KC1 DGKD C1orf122 AURKB ERLEC1 ACSL5 STK32B GGT5 PIGM GALNT5 RASSF6 TBC1D7 OR10K1 PIGBOS1 OR5A1 EFHD1 COX5B FREM1 PCP4 STRC DHRS3 PUDP STRIT1 SLC7A14 TMEM53 KCNG3 SELENOT SERPIND1 SMPDL3B ATAD3B GNAT3 PINK1 RAB7B METRNL AKR1C3 CYB5R3 GFI1B RRM2B TMPRSS3 SCUBE1 ASPSCR1 CBR1 OLFM3 VIT FKBP2 LCTL MINPP1 YJU2B ZNF624 KRT13 SPRY1 INTS12 MMP23B PRKAR2B JPH1 CDH11 RAET1L PRNP B3GALT9 KLF5 ZPBP NRP2 BORA PBX3 RBFOX2 PLEK CACNB3 TNS3 COL5A1 RASL12 ADRA2B GYPA PTCHD1 CD177 ZNF597 SOSTDC1 CAMTA1 VLDLR S100A9 PDCD1LG2 FBXL22 CPS1 FGD6 TPT1 IL10RA GNG4 SC5D LILRB4 ETS1 HMGN1 ANXA4 CLDN25 NRG1 ZFAND2B SLC9A9 PACRG RASA4B KREMEN1 BTN3A3 EIF2AK1 UBXN1 FAM240A XKR9 DSG3 CAVIN3 COX7C MAMDC2 SORBS1 CYC1 RBMS3 ZFP42 SLFN11 AQP4 MCOLN2 PPP2R1A UNC50 TAS2R30 ZSCAN2 HILPDA SMO SEMA5B ZNF585A IL1R2 PTCH2 CLIC2 SH3RF3 NAPA NIF3L1 RCE1 SYNGR3 TPRG1 KMT2B OXCT1 ZCCHC24 ZNF697 ANXA8L1 TMEM192 PHLDA3 RPL17-C18orf32 RDH16 EPHA7 CHN1 TMEM225B PTN TAS2R14 CPT1C HTN3 CCNE1 THEMIS2 FMC1 ATP6AP2 PHKG1 CEP57L1 SCD ZNF324B PCDHB3 B4GALT3 SHC3 NFKBIB ARID3B LEKR1 TGFB2 ASB3 DST OXT MYO3B SYMPK CD93 OCA2 VIPR2 TLL1 TESK1 ZNF254 ZNF491 NDUFB2 TIMM29 HYAL4 C17orf107 ATP6V1F SCNN1G KCND3 CHST3 IL23A PBXIP1 PTGER3 RTN4RL1 GIT2 COPS7A SMIM35 SLC15A2 ZNF230 PDE3B MYO6 PRKCA ANK1 ART5 RTL6 CLPTM1 SRP14 SLC2A4 PDZRN3 TMEM51 SMAD1 MAST1 PSKH1 OR4K17 RHOD SYTL1 APOBEC3D TPRG1L RHOF BLNK GLI3 BUD31 SYT17 KNTC1 SCUBE2 RIMS2 LAMB3 CYBRD1 CRTAC1 DCAF4L1 ZNF582 TBXA2R ERI2 TUBG2 EVI5L NEDD4L ONECUT3 KCNAB1 RAET1G P2RY2 TMPRSS11E CBR3 RTP4 PLAU PPP3R1 COL19A1 CKAP2L HAP1 NDUFAF7 UGT1A6 NGRN GALT NCF4 TUBB2B LGALS7B RASA4 PMS2 FGFR3 MARVELD1 TMEM61 PRG4 FAM120C ALKBH4 TMEM35A COX8A TRIM68 KIAA0930 CDH22 RTKN2 CYP2R1 TYW5 KIAA0232 CDON ANO8 ZCCHC18 PYGB SCEL ADPRH ATP2A3 CUEDC1 MRPS10 ZNF90 MRPS2 ZNF746 SIL1 C1QTNF3 PRDX2 MPZL2 RETREG1 HPD FOXC1 ASB5 POGLUT2 MTIF3 VAV3 VTCN1 MSL3B LIMCH1 TGFB1 ADPRM PCP4L1 TRAM2 NFKBIZ GPS1 MUC13 UROS ANKRD9 KSR2 CNDP1 CAPN2 ARHGAP8 ZNF223 TM2D3 TMEM204 TMEM171 RASD1 SCNN1D KLHL34 PON2 AR ASS1 FOXN4 TSPAN12 FBXL8 TMOD4 GOLM1 ZNF860 NLN PLK1 TNFRSF1B PEX39 AKR1C4 LATS2 WWOX PRKX RAB17 ICAM4 TVP23C TBC1D1 ANGPTL1 SLC15A3 CSF1R PRR5L SAXO5 RAB31 TMPRSS11A IFRD1 RTN4IP1 CYP26A1 SREBF2 TBC1D8 SMIM10L1 TMEM185A PCDH17 LEO1 ZCCHC10 NEURL1 EMX2 SCRIB NFKB1 CALCRL MEGF9 ZSCAN25 SLC9A8 ZBED6 CHCHD10 DYNLT3 DDAH2 DCUN1D2 ARHGAP22 SMOC1 TEAD2 HSPG2 RPS4X EMP1 SEC14L1 ARHGAP18 GNG7 CPVL CLDN20 QSER1 MAGEF1 ACAT1 NET1 MPEG1 NIPSNAP1 ADD2 CLCNKB ALK AHDC1 MRPL21 PTPN21 ANGPTL2 BCL2L1 MARVELD3 EYS FMO3 IL31RA SPOCK3 WWTR1 RGS7 HHAT SLC2A9 ITIH5 GPR87 PALM2AKAP2 ST8SIA6 SLC1A4 SPRED3 NAV3 SULT1E1 RERG GBP5 NFKBID KRT24 HERPUD1 PSD3 ZBTB47 HACD3 PIM3 RAPGEF5 KTN1 KAZN LRRN4CL FAM181B RHOXF1 APAF1 ZNF678 GNAL SESN2 GPM6B FAM110C BTBD10 ARK2C SIDT1 PDE7B KLK10 KRT5 MUC19 ARSJ CYP4F12 RGS10 ENTPD2 ESPN LAPTM4B EDA2R ZNF189 THBS4 ARHGEF6 MAPK11 TOR3A GBP1 SMTN ZDHHC8 SLC25A4 KIFC2 VIPR1 NAPSA DHCR7 RAB15 SLC25A6 NDUFC2 PLCL1 CBFA2T2 P2RY11 UNC5D CSF2RA FAM114A1 MTHFD2L SZRD1 UBA7 MMAA IFI16 LRRN2 NLGN4X VAV2 TMPRSS13 EVI2B SULT1B1 TMEM40 RRAGD HOMER2 FAM131C CDH7 MED22 ATP6V0A2 MIF PLCG2 DYNC1H1 CLTCL1 WNT3A ZNF469 MFHAS1 ACP5 UNC119 MOB3B PPP1R14B AVIL ZNF750 ABCB7 CDA IRAG2 AJAP1 S100A11 ALCAM NME1-NME2 PDGFD MYDGF DQX1 PLEKHJ1 TDRD3 BMX PATL1 SERPINB13 FBLIM1 WNK2 ZNF365 GDNF ENOX2 GAS2 SAMHD1 RP9 EHD1 ATP6V1C2 IL11RA DLX4 LY6K MYT1 C15orf61 TDG SERPINB5 KBTBD7 ATP6V1B1 NAA35 PDCD4 FAM3D MTRFR PLEKHF2 LYPLA1 KCTD19 PLPP5 IL17RD SLC25A5 OTX2 LCP1 MYB SYT13 ZDHHC6 FAM174B LILRA2 KANK2 CERS3 NT5E NRCAM PAX7 PIK3C2B ICAM1 PRSS23 ANKRD12 AKR1C1 ATP1A1 CRLS1 GSN ST6GALNAC1 THAP2 SIGLEC6 MLANA MMP7 SCG2 SLITRK6 SFXN5 KCNE4 CHRNA3 LOC102724594 AMFR PPP1R12B MCRIP2 STAP1 BCDIN3D LGALS9C PGRMC2 FAIM2 PLEKHS1 INPP4B MSRA SAG PLAUR MAGI1 VPS72 LAYN TMEM64 ERC2 EPB41L2 IQCJ-SCHIP1 SH3RF2 ZNF396 ENC1 C1orf56 THSD8 FBXL15 CDCA2 PMP22 ZNF311 SLC37A2 ATP5PF PARVB GAS6 NLE1 ALKAL1 ABHD15 LTB4R DSP NEDD4 KIF20B THBS1 ANK2 TNC NUDT9 SPTBN4 GPC4 MPC1 COL25A1 MYRF PCDHB7 FBXW10B LYSMD1 LTBP4 PABPC1 ZNF620 IKBIP KRTAP5-11 COLGALT1 DPYSL5 CALM2 PSMG1 BRIP1 GNMT PPP2R2C LPGAT1 ARHGAP12 SLC4A11 SUPT6H BMPR1A KCNN4 CXXC5 AZGP1 THEM5 ZBTB17 GJD3 IVD RASGRF2 PRTFDC1 ATCAY EMC10 GAS2L3 ERVMER34-1 DSE APLP2 MARCHF10 ZBTB6 CCDC68 SERPINI2 NCK1 CROT ASB13 TNNI2 BMP1 CHMP7 TCF21 PRKAB1 HEXIM2 LDLRAD3 GLRX CAVIN1 KLHL23 EMP2 IMPA2 FYB2 FBXO42 RNF11 ACADS H3-3B MPRIP STK17B SLC6A8 SEMA3A COQ3 TSHZ2 PEX11A HEPHL1 FAM193A TMEM141 AEN HDAC9 NCAM2 RIOX1 BHLHE41 LIMS2 AP2A1 ZMIZ1 LAMB2 UGT1A7 NOSIP ZDHHC13 SLX4IP GFOD1 GALNT4 PCDHGA2 S100A8 MED20 SLC67A2 PMCH OCIAD2 KCNJ14 POU2F3 IL37 GEMIN8 FDPS IL36R PEAK3 MPP2 CHFR EFCAB3 GALNT11 B3GNT7 RGP1 PACSIN3 CHCHD4 INTS2 DCD SPX TANC2 FADS2 SAT1 RPLP1 OR7D2 MINAR2 TNNC1 CHI3L2 HDIP1 HDAC6 CYP3A4 RAB11B CYP3A7 CASP9 ARMCX3 FXYD5 BDH2 MAMSTR MSI1 MICB MARCHF9 LTBP1 ZNF827 TOP1MT BSND PKNOX2 CAST COQ7 PHETA1 SULT2A1 ZNF503 WFIKKN1 UPB1 MAD2L1BP ADGRF5 PLA2G4C FNBP1L UGT2B7 SMARCC1 UTP3 ARID3A RRM2 PCDHB9 AADACL2 MAP1LC3B FRMD6 TLCD5 NICOL1 SMAD3 RFTN2 GPI ADH7 TPRN LRRC14 USP47 TCF4 GALK1 ADGRF1 SIRT2 PLPPR1 SMPDL3A ZNF77 SMS COX17 ADM5 TRIP6 STATH RALA SLC1A3 SNX24 PHLDA1 MLIP CAVIN4 NELFCD RC3H2 TRMT61B FBRSL1 ARNT2 SLC3A1 FAXDC2 MECOM SH3BGRL3 ITGA10 SCN3A MYH3 ADGRL3 PRAF2 ATP6V1A TMEM63C SLC1A5 TIMM13 MAOA TBX15 TBC1D14 MAD1L1 ATXN7L2 SELENOI ZNF221 FGD3 TMEM11 POU2F2 PIP5K1A CD40 C5orf63 AIF1 ALDH2 RUSC2 PAQR4 LHFPL7 ZNF136 PRDM5 CSMD2 VAMP5 CRYBG2 PRSS35 ZBTB8B ATP6AP1 CAMK2B RANGRF PIP5K1B AK4 COX7A1 PRSS2 RAB5B TRIM47 RDH11 C1R H4C16 AUTS2 RWDD4 ITPRIP ATP6V0A4 LARP1B RIPOR3 UPF3A LOX ATP5MJ GBP4 RCAN2 SIGLEC15 TMEM117 CCND2 VWA5B2 CABP7 FANCE AFAP1L1 MSN EFCAB5 EPS8 HP TLCD1 MYOM1 OR6C75 NXPH2 OR2T12 KLC2 C1orf21 TMEM266 QPCT BANK1 CADM4 PYCARD CALML5 CCDC43 STIP1 FDFT1 GLIPR1 ZNF583 ASAH1 BRMS1L ATP5MC3 OPRM1 PPARGC1A ELMO2 MAN2A1 RALB IL17D ZNF669 FGF1 TCN1 KBTBD12 INAVA TRIM6 FAAP100 ENG PNPLA3 ROBO1 COTL1 RNF126 UST TMPRSS4 RPA2 SLC26A7 USHBP1 ENTPD5 PTTG1IP GSK3A PFKFB4 CCDC85C ENAM FAABTP NIPSNAP2 SFT2D1 MGST2 SKAP1 SVEP1 GAS2L1 WBP2 LURAP1 LCN15 ARF1 APOL2 TMEM272 SMARCD1 STRAP ZNF641 RARRES2 SLC39A13 TRAPPC4 FGF2 CHRNG SDC2 PTGIR MFGE8 CEACAM1 LARGE2 PTPN9 LYLDT1 USP45 CYP2C8 DMBT1 ACHE ZFYVE28 GPR137C KHDC1 FGF9 SHB ZNG1F SLC16A14 SPSB3 UBE2U VENTX PHTF2 ADIRF SNCG NDUFS7 PFKL RTL8A CEP135 MAPKBP1 KANTR PPP2R3A CACNB4 MBNL3 PACC1 CLNK CDH8 TAPBPL GRB14 FBXW8 PRR19 ROR1 CERS2 RHBDL1 CX3CL1 ERP29 MPP4 STAC2 HIGD1A ST18 GMNN SPATA12 NINL TRPV6 EPHB6 CUTA KLC1 MIEN1 RAB40B FAM107B TP53I11 NCALD ISCA1 SERPING1 SAAL1 ZNF564 CFTR C1orf115 RXYLT1 RAB13 PCDHB10 CD59 SLC16A2 ESR1 CLEC4E RGSL1 RNF186 GHDC CSPG5 SEPTIN14 KCNIP4 TRIM52 TEC PPP1R26 CAMKK1 MSI2 NEU1 ELAVL2 TRAM1L1 KLRG1 INCENP ELP6 FAT2 FILIP1L BIN2 DDX4 SOX6 CMTM8 C17orf113 ATP6V0E2 RIMKLA ARHGDIB ZSWIM1 MYZAP CEACAM7 TRIM17 KRT7 QDPR RFK LGR4 ELOVL4 SUCLG1 TM4SF1 SYP ZNF93 TMEM145 RAPH1 UGT3A1 DCLK2 CCDC126 KIAA1549L LPAR1 INO80D ZFP36L1 OGDH ZNF395 DHRS7 CD24 ITPRIPL1 MRPL34 SEC11C KBTBD3 RNF149 STEAP1 FAM234A SLC30A3 NPIPA9 ACTR1B TBC1D20 DZIP1 NAPG DPYSL3 COX7A2 SUCO TMPRSS11D AMACR HIP1 TPM1 TLCD2 C1orf216 DDX39B SPC24 FAM117A BIK CHD6 TXNDC15 CCR4 HAS3 RHEB RPS6 B3GAT1 FMO1 ADAD2 CLDN19 PLA2G4F ATPAF1 PPP1R3D SAMD3 DENND5B SLC33A2 PAK3 PLPP7 ARHGAP23 DDX19A DCTPP1 FCHSD1 TUBB3 DAPL1 NDUFS8 ZNF706 TMCO6 ATP6V0B PCDHB2 WASF3 TMEM150C NDUFS3 CARD16 ORC3 ILF2 AKR7A3 CYP2A13 LIN28A CYP2C18 CDK4 LDHD SFXN4 CXCL8 SLC4A5 H2AC11 EPCAM CCNB3 RUNX2 ADAM12 TAB2 TMEM201 TNNC2 WDR72 SRM NOTCH3 RAI2 PCMTD1 BIRC3 PLXNC1 CNR2 HPSE EPAS1 ZSCAN31 POFUT3 TCEA3 SLC4A7 KCNMA1 PRKN CITED4 UBA3 TRIM71 IFITM2 RNF146 ATP7A LNP1 SPCS3 HFE CISD2 NEK2 MRPS5 TSG101 MARCHF3 ATP6V1G1 DEF6 GPRIN2 EMD NPR3 IPCEF1 OGDHL DAPP1 LAMA2 INSL6 CERCAM GPNMB TRPV3 NFIL3 ADCK5 SRGAP1 DUSP4 ZSCAN9 TP53BP2 EXPH5 POMK CLCN1 PLEKHN1 SYTL5 NEURL3 ANXA13 SHLD2 ARL11 KRT23 NCBP2AS2 AGPS PRICKLE2 VKORC1L1 KCTD15 KCNJ5 EIF2S1 NELL1 LYZ FAT3 FZD4 SYNE2 PFN2 SLC26A5 RBP1 POU5F1 AKTIP SLIRP AKR1A1 ORC6 PEDS1 ITGA4 DIP2B RIPK3 GPR37 SCD5 CTTNBP2 RBPMS2 SNTB1 CYP4F8 TRIM62 MRC2 REXO4 PWWP3A GET3 PARP16 ACSL1 GNB3 SLC25A39 SMC4 SMIM5 CRYGS SLURP2 LPCAT3 RAI14 MED9 XYLB SLC26A11 DCX MFF LTC4S PDE10A LRRK2 CCDC120 ATP5F1B ZEB1 MSANTD4 ZNF404 TLN2 UNC13D AKIRIN1 THBS2 NXNL2 ASCL3 NDUFA9 GAL3ST2 SLC35D1 SP140 ABCB6 RND1 HDLBP NOX4 MCM8 ANKRD33B DDR2 UBQLN1 PPM1J FCN1 SPP2 HLA-DOA ASB16 SPOCD1 SPTBN1 MAD2L2 SRPK3 MCF2L ERG28 RGL1 NUDT16L1 CA6 SRCIN1 PIP4P2 NCS1 MVD GOLGA6L9 C2orf42 KIFAP3 OR11G2 GTF2H4 MUC20 IGSF6 NDUFV2 FAM3B CATSPER2 ZNF382 ZSWIM3 MGAT5 KIAA1614 FAAH2 DEPDC1 DMRT2 IL34 HMGB3 RBM14-RBM4 S100A2 MT1M ZFR NAXE ADI1 PREP B4GALNT4 APOBR EMB WTIP CALB1 MUSK ZNF418 PCDHGA1 APBB2 H2BC26 SLC39A14 WDR1 C1orf54 HORMAD1 C15orf62 JADE1 PRKD1 ZNF185 CRYL1 ABHD3 CD46 POU5F2 C19orf73 PDCD6 TMEM80 FOXP1 UBASH3B RNF5 PSEN2 NDUFA6 GABRG2 SMYD5 GCLC TTLL13 SAMD9L ATP6V1G3 SCX CD320 BCL9L ARHGAP30 ITPR2 DTNA NOVA1 CENPK GPX1 LRRC42 PIK3CD CNTNAP3B AADAC PADI1 SPOUT1 FAM43A ATP8B3 RAPGEF3 FHOD1 TP63 SLC5A1 DNASE1L2 ABCA10 KCNQ1 ZDHHC3 CD2AP COPS5 KIF11 AP3M1 MTMR11 MDH1 TLDC2 DNAJB1 CDC20 XK UQCRB PHF8 SCNN1B PPIA SNRPN DHDH ZNF385C ZNF226 DDTL NBPF14 TMEM38A SLC23A2 PPIP5K1 GNA11 CD274 CACTIN DSG2 RIMS1 NDUFA1 EIF4A1 ASAH2 RASSF9 NAV2 ANKS1B LOXL1 GNA15 IGFBP5 LGR6 NAT9 AGAP9 TMEM169 UROD TEX35 PLBD1 TAF4 S100A3 ITGA3 LIF JAM3 TRIM69 LAMA3 TFF3 NUP210 KIT CIART CERS5 RHBDL2 DDX1 LGALS9 NPAT LRFN3 IFI44 LRRC8C NEURL4 PLCXD3 LST1 TAFA5 LOC102724197 COL24A1 ADAMTS4 FUT3 CREB5 NECAB3 PIF1 CLEC3B DCST2 MFSD6L HCCS BICD1 CNTLN SSC5D ARL4A COL4A6 SNX8 KCNMB4 FRAT2 CRB1 BEND3 FAM107A TRAPPC12 LEMD1 CLCNKA MICA MAP1LC3A STMN1 CACNA2D2 AFMID BPHL FAM24B NDUFB6 COQ10B TENT4A CEP55 VPS25 MMACHC WDR47 SCARB2 CTSB RET DOCK8 ALDH3A1 CDH4 GIPR NEB ADAM23 MSX2 SP2 ZNF444 PPP1R15A NARF SLC34A2 NDUFAF4 WASHC3 B3GAT3 RNF34 MYL6 SLC19A3 SSUH2 SLC43A2 RTCB MT2A TXNIP SLC25A42 EPS8L1 MCCC1 LGALS3 SYNJ2BP-COX16 HTD2 ATP6V0D2 SOWAHB CLEC19A SIGIRR MOSPD3 LAX1 TULP1 RNASE6 HCN3 FBLN7 PNPLA8 ERMN SRARP SCAPER CCL17 PROX1 CDRT4 DAPK2 TMEM132A PCBP4 AKIP1 KRT6C S100A16 SLC2A12 AARS2 CRTC2 DGKI PHYH CRTC1 CDPF1 ANKRD13B C9orf78 SDK2 IFIT2 CHST10 FHOD3 HSD17B3 CCNA1 LDOC1 TNNT2 SPRY3 BSG BRWD1 TFCP2L1 CENPO RP1L1 PXK DRAXIN NUPR1 SCN9A ITPRID2 MX2 CHD7 MSMO1 FABP5 MROH7 PCDHAC1 JCAD WWC1 DBI MRPS9 H2BC21 ARHGEF2 SULF1 ANLN IRAK2 NIM1K ACTR3B NDUFA13 CPXM2 SGO1 PHGR1 BLACAT1 TMED7-TICAM2 VGLL4 SLC26A8 PABPC1L THRSP PCDHGA8 ELOVL6 ZNF229 TNFSF13 TSPAN4 LRTM1 ZFP41 PLK2 SUB1 SLC44A3 THEM4 S100A10 CCNJL UBXN4 KLF13 SPATA2L ZNF14 DENND10 AKR1B1 DHPS CLEC2B ESRRG FNIP1 BMP4 NDUFS2 GRWD1 IL33 LUZP1 TMBIM4 TOP2A PTPN22 POLE CYP2S1 ESYT3 PRH1 UBAP1L SH3GL3 CCDC88A STIM2 TNFRSF11B RINL HMOX2 ZNF23 EXOSC7 TRIM46 SLC38A9 ADGRG2 SLC14A1 ESD PLSCR3 PDCL RIMKLB HES6 MTARC2 PDZD2 HTRA2 RAB3A OR56A4 ZNF41 ABRAXAS2 CHTF18 LAMA4 B4GALT6 HLA-DMA ATP6V1H TBC1D4 P2RY1 FOXI2 CHRNE MARK1 COL6A3 ADCY9 ATP10D STK31 PITPNM3 CPEB1 SPOCK1 PNO1 IL1RN ZNF606 CD44 ZNF488 RBM15B LOXL2 C14orf39 EFNB2 MGST1 IGF1 PTGES CCDC200 OR6Y1 PRKAG2 JCHAIN HOXA3 PRSS27 LANCL3 PCDHGA10 VPS9D1 CPB1 SETD4 LIPG B3GALNT2 PCOLCE2 CENPC SIX5 ARPC2 OR7C1 LTBP2 NREP CTU2 EDN1 CD180 TFG ADAM8 GNGT1 E2F7 MAN1C1 CYSLTR1 KRT17 MTSS1 GOLGA8N WNT3 S100A14 TNR BCL2 IL1B CASP6 ZEB2 ID3 SLC35F2 UQCC3 ANKS3 HSD11B1 MEX3A WNT11 CAPG PACS2 SEL1L LCN12 TMTC3 RAPGEFL1 STAR SELENOK ENTPD1 KLHL22 PRAG1 MASP2 GAB1 MPI SH3BGR NRK PHACTR3 NRIP3 HIPK2 YDJC ICA1 ZFP69B ZNF844 SEPTIN7 PLA2G4D CA2 COX7B DAB1 SEMA4B YARS1 ATP1B1 ZNF665 LRIG3 ENGASE ATP5F1C RAB38 LAD1 TMEM223 SOX4 VDAC2 CHST6 AKAP7 CD99 DGKB SLC12A7 YAP1 MPPED2 RASGRP1 CHL1 TLR3 BSN TIMM17B RPH3AL TONSL ATAD2 CYP51A1 NFU1 NOL12 G0S2 CCR5 KIF3C LYPD1 PRICKLE1 LRRCC1 SPINK5 CHRNB1 TTC39B NOS1 FOXI1 ANPEP UBR2 ADAMTSL4 CSF3R SPEG DOP1A NCAM1 NUSAP1 TP53I3 NRP1 ACADL HELZ2 DPYD TNNI1 MYO1B APOLD1 HSD11B2 ING4 MEI1 AK5 GNAS CSRP2 DBN1 GABARAPL1 PCCA AMPD3 MFSD2A ENTPD3 PTPMT1 PCDH7 SELENOP SACS RAB6A BOLA2-SMG1P6 RDH14 CHIC1 GJA1 FAM178B CIAO2A KLHL41 DUOX2 FXYD3 CD9 HMG20A ACTR1A HDAC2 ARHGAP19 IGFBP4 FBXO34 SLC26A2 LRAT SLC52A3 POLE3 KCNH1 EDN2 SLC9A2 ZFP30 CD34 MPZL1 ZNF549 RPS8 CNN3 ZKSCAN2 OR1A1 ARMCX2 CTNS STYX IQGAP3 CLCA2 DLX3 KCTD21 SLC29A1 ACE SMIM24 TMEM184B ADAMTS16 TNFAIP8 LYPD3 SYCE1L APLP1 GLUL S1PR5 LLGL1 C6orf132 SOX15 GAREM2 ATP8B4 CTCFL FOXE1 GRIK4 CXCL14 ESPL1 CORO1A DMXL2 KIAA0319 UBTD2 ZNF594 OGFRL1 CHST15 MMP11 CIPC DAGLA CENPW SMPD1 CLCA4 ACTR8 ZNF358 HEPACAM2 ARHGAP5 NT5DC3 LOXL3 ZHX1-C8orf76 INKA1 USP11 MICU2 ATP6V1D SINHCAF ZYX IL20RB SULT1C4 TNFSF10 ADAMTS9 AXIN1 MKRN2 SLC30A6 ST14 GTF3C6 UNKL EAF2 TAF7L WNT5A ACSM3 CCNG2 LSP1 MARCKSL1 SPARCL1 HSD17B2 TSHR HYAL1 TPD52 ZBTB26 YAF2 CDKL5 ITGB7 GCSH SRGN FAAH GNG11 RAMP2 PTGS2 TWSG1 PIWIL2 BEND5 TFPI ACAP2 PRKCD SLC13A5 MXD4 CRB3 METTL21A SH2D4A BCL3 ZNF672 TTYH2 COL21A1 MTDH LRATD1 TMEM127 YIPF4 MAP2K6 NDUFA5 RTL8C UGT2A1 ACAN RGS13 BBX TRAPPC10 PLCD1 ZNF256
